Paper: PMC5373538
Source: Rummagene, which extracts columns of genes from supplementary tables. Genes are given as human symbols even where the study used another organism, and not in the table's order.

Column: pone.0174563.s010.docx-0-Gene
Caption: provided by Duke University School of Medicine. Detailed methods are described in Supporting Methods. (**S1 Methods**)  Supporting methods.(DOCX)  Click here for additional data file
Genes (16): DCN, CCN2, MIF, TGFBI, THBS1, MDK, AIMP1, IGFBP2, NAMPT, PTX3, SPP1, DKK3, DRAXIN, PTN, IGFBP7, FSTL1
